Gene lists read by software from the paper's tables and supplementary files (Rummagene). Names were converted to human gene symbols, whatever the organism studied; row order is not kept.

Genes (66): SUMO1, DDIT3, PPP1R15A, BRCA1, GADD45A, GTF2H1, RAD54L, MAP3K20, NUDT1, SMC1A, ERCC4, HUS1, ERCC2, RPA2, DDIT4, RPA3, ERCC3, AIFM1, MSH6, MBD4, CDK7, CCNO, RAD51C, PMS2, ERCC1, RAD21, TREX2, LIG1, ATM, CDC25C, ERCC5, PRKDC, EXO1, RAD50, MAPK12, CHEK1, NTHL1, RAD51, ATRX, CDC25A, MLH1, PMS1, XRCC4, N4BP2, FEN1, PCNA, LIG4, FANCG, UNG, ANKRD17, DDB2, MSH2, MLH3, XRCC3, XRCC5, OGG1, H2AX, RPA1, GTSE1, XRCC6, NBN, APEX2, ATP23, MRE11, RAD17, CDC25B
Column: pone.0074387.s001.docx-0-Table_S1_Gene_expression_changes_in_PC-3_cells_treated_with_10_μmol_L_Riccardin_D_for_24h
Caption: were significantly changed in RD-treated cells when compared to the control as summarized in **Table S1**  Gene expression changes in PC-3 cells treated with 10 µmol/L Riccardin D for 24h. (DOCX)  Click here for additional data file

Genes (7): MSH6, RPA3, XRCC5, RPA2, GAPDH, RPA1, XRCC6
Column: pone.0074387.nxml--Unnamed_0
Caption: expression were calculated using the ΔΔCt method. The sequences of primers were shown in **Table 1**  Q-PCR forward and reverse primersCdc25BCdc25Ccyclin Ecyclin Acyclin B1cdc2RPA1RPA2RPA3XRCC5XRCC6MSH6GAPDH

Paper: PMC3775815
